Paper: PMC6470208 (part 5 of 8)
Gene lists read by software from the paper's tables and supplementary files (Rummagene). Names were converted to human gene symbols, whatever the organism studied; row order is not kept.

Column: 41598_2019_42485_MOESM3_ESM.xlsx-Table_S5_xlsx-Unnamed_18
Caption: (http://www.informatics.jax.org/downloads/reports/index.html). More detailed information on these homologous genes can be found in Supplementary Dataset **3**  Dataset 2
Genes (1612): CFH POP7 GNG11 ID1 HBG2 TTC7B SMIM43 CBLN4 DDX17 MYT1L NLK PRPS1 PDK4 MAL2 DDIT4 ZCCHC12 TIMP1 LOC389831 MAP2K4 KLF5 DDR1 SSTR1 ACAT2 MOB1B AP1S1 NBPF14 HBB CYP2J2 IDH2 H2AC19 WSB2 PRRG1 CSRP1 FRZB NPIPB15 PEF1 ARMC5 CDC40 ADCYAP1 SFRP2 GASK1B SNX16 P2RY12 VSIG4 CFHR1 ARHGDIA ABHD17C ZYX LBR GAS2 KCTD3 ZNG1F NUDT5 LAMP2 TOX BRF2 SEMA3C NLGN1 NPC1 FKBP5 WLS PIP5K1B GARRE1 KIRREL3 ALDH3A1 PMAIP1 SMN2 FBXO6 EXOC8 PROP1 TTC32 UGT8 IPO5 DTNA AMY1A KLRC1 DRD1 GPR17 NKAIN3 TWIST1 MGAT4B SLC12A2 CDK5 CD163 BZW2 MRPL4 HS3ST2 ELMO1 OLFML3 LIN7C OTUD6B USP54 TMEM14B BTBD8 MGAT4C RCN1 PDLIM1 AMD1 NFKBIE CIT ZFP3 NTAN1 TGFBR3 SRD5A1 LRRC2 DCXR NDRG3 TMEM183A STMN2 HSPA6 NME5 ILF2 RDX SLC39A10 AQP1 WBP1L CSDE1 GABRA5 IFI44L GABBR2 CD14 CH25H LCLAT1 CTHRC1 TUBB2A IL17D CITED2 LBH GABARAPL1 SLC16A1 STYK1 RAB34 CMPK2 RBM28 EPHX1 RARA ACVR1 SOX9 C1QC ABCA8 PLS1 ARHGAP20 PLCXD3 CEBPD RBM4B ELOVL1 GPR108 TMTC2 TPP1 TMEM196 GPR137C EIF1AY TMEM64 MED15 ZBTB16 FBXO8 FCGBP TMEM235 WDR24 MYRF VAMP2 BHLHE40 SPTBN2 INPP5A CLUL1 MTUS1 WSB1 ABCG2 UCHL3 PTMA RAP2B DUSP14 CALN1 MNDA PCDH8 WFS1 CYRIA FCRLB EBF4 SELENOS SPX DIO2 PKP4 DOCK5 ZNRF3 ARPC4 SMYD3 SERPINF1 STARD4 KIF13B MSMO1 CLEC3B CAMK4 SNAI2 TNS2 OGDHL CLIC4 RAP1GAP2 ZNF132 DGKB SLC13A5 SLC25A46 TMEM65 PIP5K1C RORB NFKBIA ANKRD34C CSPG5 FOXQ1 DACH2 BSG EIF2S3 PSMG1 APOD PAPSS2 NECAB1 PRKCI TMSB10 GSTT2 SCAF1 DNAJC17 MAP4K4 DAAM2 PTGDS RASA4 AMFR TAC1 HILPDA PTPN11 SELE VEZF1 ARHGEF9 FNDC9 NAMPT LAMP5 CYBRD1 PPP1R21 GAL3ST1 C1QTNF4 STARD9 CIRSR DIS3L MID1IP1 ZNF738 SLC31A2 SCARA3 KIF1A NCEH1 DLAT SLCO1C1 RAB33A ARG2 VWF PEG10 CDC42EP3 TMCC3 SOX2 LRRC57 GABRG1 IGFBP2 HSPA4 KLHL32 KRABD4 KIAA1549L ATP6V0B PFN1 PHACTR2 FGF7 GAB2 OGN HLA-DRB5 RARRES2 KIF5A CLDN11 SLC19A2 ISG15 SLC1A2 CLK1 STAT4 HHIP CDK17 MYO1B GPR37 IER3 DNAJB4 SELENOP NME7 CCL2 ARHGEF3 BTBD3 HOMER1 PHYHD1 PEX11G GGTA1 AHCYL1 VIP ICE1 LRRN1 TAX1BP3 MSANTD2 ARHGDIG ZNF786 HENMT1 H2BC12 H1-0 PCP4 LRIF1 NAP1L5 S100A12 SPOCK1 BDNF ALDOA FAM161B PREX1 MT1M B3GALNT1 ADAM10 PODXL PPP4R2 HLF EDNRB IFI6 HSP90AB1 NET1 ZBTB21 RRP15 XRCC3 RGMB RNF13 FHOD3 NPY CX3CL1 ISCA1 FABP3 PENK CES4A KCNIP1 NABP2 ZNF511 SLC32A1 CUX2 CHST15 GTF2I PCDHB10 CDH19 NPIPB5 MRPS2 SLC14A1 TRPS1 NLRP2 CYP46A1 ATOSA RAD54L NPAP1 PBXIP1 NECTIN3 RETREG1 SLC47A1 SPATA2L HSD11B1 GGT5 PDIK1L TCERG1L BRI3BP MELK KISS1R TRAPPC5 WIF1 LRCH2 CSMD3 SLITRK2 TMTC4 SMAP2 ABLIM1 DNAJB6 ARRDC3 ARSA ASB13 LRRTM4 EFS LRRC73 S100A9 MAP1B OSBPL9 BBS2 ZBTB34 SCRT1 ARL6 RAB26 ANKRD2 ARL17B ZBED8 OLR1 ICAM5 MINDY3 TRAPPC6B ECHDC1 PANX1 BRINP3 CLDND1 TPD52L1 H3-3B EGR3 POMGNT2 GLTP ABTB3 TAFA1 NNMT RBM18 ZNF436 LYSMD3 ANLN OSGIN1 CDH9 GPR88 CLCN4 SCG2 CD164 CALM3 ART3 LRP4 BMPR1A FGF1 IER5 PLPPR5 MT1X RHOBTB3 TRIM52 SALL1 NBPF9 SLC39A12 RBM4 JAM3 CKS2 RELN GOLPH3L RFTN2 MS4A4A LIG4 NMRK1 ZIC2 RASGRP1 KRT17 SLC16A6 CDK5R1 HMGCR GLIS3 BRD2 ATP6V0D1 CBLN2 SELENON ZFPM2 GRIN1 CHI3L1 CTXN1 PABPC4 CHMP4B THAP1 FAM149A CERCAM MIF CMTR2 RABEP1 THSD7A SHPRH DYSF TP53BP2 PSD2 REEP3 MYH10 SIGLEC10 CDK18 MOBP HMGCS1 CHGB MTR PLA2G4A SGMS1 IFIT1 ABHD8 TMEM100 NDFIP2 ABCA7 GPN2 HLA-DPA1 CUEDC2 RACGAP1 SLC30A1 ALG9 SERPING1 VLDLR CLMN MT1F CAB39L ZP3 SYNE3 IQCC KLHL26 DPF2 KCNJ2 CA10 ASPHD2 VEGFB RTN4RL2 GLCE GPIHBP1 PMP2 TUBB4A ELMOD1 ZUP1 MORC3 VDAC1 CALY TLNRD1 XKR4 TESPA1 CACNG2 YAP1 ULK2 DHCR7 GABRA1 SLC10A4 TUBB2B SRRD CA2 LMBR1 DLX1 RPS26 DNAJC14 MYOT APOLD1 ST6GAL2 HSD17B7 KCTD4 HSPH1 HLA-DRA EML1 MT-CO3 LHX2 HBD IFIT2 LYSMD1 CDR2L MCHR2 BST2 DAD1 SPINT2 PDE8A AKT1S1 SLC1A1 MYL9 P2RX5 PCP4L1 ATP1B2 MIS12 APLNR ARPP21 OLFM3 PPP1R14C TMEFF1 CNN3 GSKIP MAST3 PDE8B C1QB MAFF MTFR1L COL21A1 GMFB CHRM1 RERG FOSB PRAG1 FAM107B TMEM170B SPOCK2 CCNA1 VAT1L LRRC32 PLPP3 UNC13B EPHX4 TARBP1 ADO NDUFAF1 CD74 DSP PYCR3 ORC6 MRPS30 SOX10 FBLN5 CTXN3 SEC61A1 RPS25 B3GALT2 PRDX6 GTF2E1 SAP130 MPDZ RSAD2 CHCHD10 RPL37A TAC3 PRKCB ELP4 SERF2 CYP1B1 YBEY PRTFDC1 NUDT4 TIPE1 TMEM163 P2RY14 EEF1B2 PDF PLCB1 SPP1 ABCD2 GPX1 GOLGA8A LYZ DMRTA1 LOXHD1 SUDS3 PPP1R1A CHRDL1 ACTR3B MAN2A1 KIF21A AMPH ZNF304 OPN3 ZBTB2 PLA2G15 PON2 PRMT7 NQO1 NEFH RABAC1 MAP3K4 AQP4 A2M COLEC12 RSL24D1 DIRAS3 PDIA6 SCN3B ZNF791 ASPA CSF3 PLEC SGIP1 HLA-DQA1 TLCD1 FARSA KDR OPALIN RBP4 SLC37A2 SLC38A2 PRRT1 ANKRD34A NPIPB3 LRRC8A MARCO MOG NAE1 SCAND1 LAMB1 CHI3L2 GBP3 C1QA BZW1 HIP1R SERPINA3 MRPL44 ADHFE1 ST6GALNAC5 CT45A3 SELENOO SPHKAP DHCR24 IFITM3 CCL19 PRMT6 GAB1 CACNA1A DPY19L3 RSPO2 NIBAN1 NWD2 LURAP1L PLLP SCOC HCK ADI1 FGFR3 NEURL1B PRIMA1 GREM1 SOX8 RNPC3 TPRA1 NFIL3 JSRP1 CCDC185 ECM1 BLNK GPI LRRC3B GPNMB TDRD9 LY6H HCCS IL33R ARRDC4 CXCL8 CRIP2 PLEKHN1 CNKSR2 NRBF2 GNG3 TENM2 CREB5 GNAL IRF2BP1 ENDOG PAQR8 CD93 TMEM158 PPIL3 COTL1 CHUK PROM1 SLC40A1 CYP51A1 ICAM2 ADIRF MITD1 SLC61A1 KDM5D ASS1 SLPI VSTM2A AMIGO2 TMEM135 LYRM9 ANXA3 BMP4 CRYBB2 KIT EGR4 CPLX1 HPCAL4 TDG CSF1R TPD52L2 INTS2 ZNF91 ZBTB20 KIF5B LANCL1 FAM221A PVALB MRC1 PAIP2B EDN1 YY2 CRH CPOX MT-ND6 NXPH1 IFIT3 CHIC2 OMD RASSF3 SH2B2 HSD17B6 ROBO1 ISOC1 CELF6 COL4A5 RHBDF2 ZNF385A MEST HLA-DRB1 RFC4 ITGB1BP1 FBLN7 SSR4 GTF2H3 MRPL54 VTA1 TMEM39B ADAMTS3 VGF NRN1 SIRT1 DUSP1 SGK1 GABRB3 HHATL ELOVL7 ALKBH3 SCO2 IFITM2 F3 PRKCD MBP DNAJB1 PYGM ARHGEF25 THBS2 HES6 FGF12 GABRG2 TF NEUROD1 PRR18 ADM ATP6V1C1 KIF21B CAVIN2 NGEF BAALC PPIL1 DUSP6 HEBP1 ABCC8 LENG8 QKI SOSTDC1 MICU2 MPC2 EGR2 DLG4 BMAL1 ZNG1A MPLKIP CEP126 NKX2-2 HADH NBPF15 NRSN1 MYO6 GALNT16 EFHD1 MTURN RERGL TNFRSF11B NETO2 CHURC1 PLOD2 POLE3 GMPR KLRG1 NSG2 ELOC OR7A5 GABRD GGCT EEIG2 HAPLN4 FXYD1 VAMP3 CHD1 MYPOP SC5D GPR34 DHRS3 ZNF565 SEMA3E SCT SEMA4D CRNKL1 GPRC5B STIMATE NRSN2 TNNI3K DNAJA1 KYAT3 HPGDS CRLF1 MATCAP2 ATP1A3 SCD KCND2 SLC18B1 SLC1A3 ANO8 NR4A2 HTR2A HSPB3 NEGR1 MFSD1 PTGS2 STAT6 AMZ2 NPIPA1 RXFP1 GINM1 JAM2 PPP1R16A GPR26 RASA1 KLC2 GALNTL5 AGT CERS2 LRFN3 SNX6 B3GAT1 BEAN1 PXK IQCB1 TNFRSF6B NNAT ADD3 TPST2 ST8SIA5 MDH1 SERINC5 RPL29 THEMIS GJB2 SNX4 PRDM12 DACT1 ETNPPL FA2H ZNF302 PPM1E FAHD1 PTPN20 OR2L13 STIP1 PIP4K2C EMX2 CDH12 BEGAIN GNAI1 PPDPF PSMB3 MT1E ARHGEF1 PLTP IFITM1 ZNF521 UBE2W PAK6 DACH1 DDX3Y PDGFC BPGM MT1H CRYZ PLPP4 BCL7A CALB1 ZDHHC11 HSPB6 GAD1 UBE2S EIF3G YTHDF3 IRF9 CLDN5 CDKN1C TAFA2 RND1 MALL TMX1 ANKRD36B MAML2 NOL12 RPL8 CD177 MMP24OS CXCL14 LONRF2 EPHA5 KCNC4 MT-ATP6 SH3RF3 STBD1 LPL PDZRN4 SIGLEC12 RGS1 C5AR1 ATL2 RAB8B NINJ2 TMEM125 DBI KLF4 FOS POP5 CFL2 CDK8 GRPEL2 TULP4 VKORC1 HMHB1 REEP6 NBPF20 BMP5 TMT1A TOX2 CDC37L1 RHBDD2 DOK6 NUDT21 EPCAM SLC71A1 SCN1B ATP2C1 TBC1D24 GFAP MAN1A1 GPR143 POC1B CHN2 APCDD1 CNN1 OR51M1 SHISA6 ARC GABRB1 MT2A IFIT5 MAG THY1 GDF2 CCT2 HCLS1 SDR16C5 ZNHIT1 VPS41 PRCC SGK3 CAMKK2 RGS7 CXCL1 ZNF217 BBS12 GPR22 CRYBG3 CRYAB CA14 CRY1 CPLX2 RASEF KCNS1 CA4 DYRK2 C1R RNF208 STXBP6 TTC33 SLCO6A1 DEFA3 BBS7 TTC19 YWHAZ PMEPA1 NRG3 CAPN3 CHST7 SPRYD7 SLITRK5 TYRP1 ZNF808 SLC60A1 CUL4B PPIB ANKRD35 NUP85 RYR3 ADGRB2 SNRPN CACNB3 MN1 CAMK1D MAP1S ITPKA TUBA1A PTK2B MPND PRODH KCNG1 ZNF184 USP9Y SLC5A11 CLVS1 PNOC AMY2B AP1G2 SELENOM SLC6A20 GEMIN5 TJP1 GAR1 TESK1 GALNT15 LGALS1 ZDHHC9 CNTNAP2 ANO3 TBCK HSPA2 SOD2 CALB2 S100A8 LMO4 MMD DDN NAT16 GOLGA8B POMZP3 CYS1 GARIN5A ADIPOR2 RAD23A TMEM38A PLPP2 CUTA WASF2 SLC24A2 HES4 XRCC2 CPSF6 STX1B PKM RBM3 NAIP RASD1 BBS10 TTYH2 OLFML2B TBC1D3H BAD NMU TGFB1I1 PRMT8 EFEMP1 PCMT1 TMEM200A PIP4K2A MEF2C RANGAP1 CNP KIR2DS5 FNBP1 SHISA9 BRMS1L IFT88 CAV1 DNAAF2 MACO1 DENND4A DNLZ G3BP2 GABRA3 MRPS17 KCNJ3 RAB3A PRPF39 NFKBIZ TMEM169 HSF2BP PJA1 KLF10 CLIC1 TRAPPC1 S100P GSTT1 FSCN1 WASHC4 KCNIP4 EDIL3 B3GNT2 TMEM47 NAA50 UQCRFS1 PRR7 NECAB2 EVI2A CARMIL3 OLFM1 TWSG1 UBA3 ELANE H2AC6 FHL2 HTR5A KLHL15 PLN KLK6 CREG2 SMIM15 TMEM205 JAZF1 LPAR1 PCDHGA3 CMTM5 RASL10A TTR TMEM144 DCK EVI2B RRAGB SSBP3 ANXA6 KANK3 GRAMD1C RNASE1 ACVR1C AMMECR1L BRINP2 PNMA8A SPARC KCTD13 TRRAP HNRNPU CHRNA7 SLITRK4 PLAAT4 ALDH1A1 LYPLA1 ZFP36 TMEM123 C1D ABHD14B GRPEL1 ADGRG1 DUSP7 EIF6 SLC25A27 TRIM22 TUBA4A H1-2 SRGN PLPP7 CLCA4 MMADHC KCNV1 OAS1 HMOX1 SERTM1 PLA1A GADD45A NADK2 CYCS GFPT2 CAMK2A CAVIN1 TTF1 SYTL5 FKTN FABP7 NR2F2 NPTX2 FEZF2 ZNF395 ERBIN FUBP3 PILRB NCAM2 PRPH2 PRDX5 SRPX REG1B YWHAE IQGAP1 ORC4 KCND3 CXCL10 RPH3A NUTM2F EPS8 SCRG1 GSTM5 RBM6 ZNF134 ZNF600 UPP1 ZDHHC23 ENPP6 SLC17A6 GYG2 CNDP1 RALGDS GPR183 ACKR1 PLEKHH1 ANXA2 DPY19L2 RTN4RL1 TIPARP NEFL YJEFN3 GPX3 RGPD2 TPPP3 DIABLO ZNF536 MOAP1 LIPT1 FAM110C CLSTN3 PLPPR4 IGFBP7 LRRC8B MIX23 TDRD12 GTF2H2 PLXNB3 IGFBP3 MRPL13 CENPB RNF166 LNX1 NUDT15 PRELP CCZ1 FOLH1 ATG101 PLXNB1 MYH9 TRHDE PTBP2 CELSR2 CPNE9 ARPP19 HEBP2 WBP2 SLAIN1 HS3ST4 H4C3 ELOVL4 GRIA3 GBF1 SMAD5 DBNDD2 RPL38 CCSAP YIPF5 CPNE2 CHORDC1 HPCAL1 FAM229A MAL ATP13A2 NTSR2 SDC4 RB1CC1 SLC24A3 C8B FEM1B LRRTM1 ARPC3 RAB1B SPRED1 HSPA1A PTPRR CDH18 TMEM132D MGP SECISBP2L RSPH9 PRRC2A CORT NSA2 SLC9B2 SON BCHE SYPL1 EPHA4 FBXO46 PLCXD2 RPN1 RAB11B LHPP ZBTB8A CCN2 ITM2A FADS1 CYFIP1 ACSL1 ZBTB6 FSD1 KCTD21 HS6ST3 SLC16A14 MFSD6 TMEFF2 PTPRN TXNIP TXNDC16 KCTD12 SHTN1 VAMP1 FREM3 TTC8 SAT1 TRIM23 PCSK1 KNSTRN EPHB6 NT5C3A FCGR2B PKD2 COL9A3 AMER1 SLC44A1 SLC38A12 COX6A2 RRAS VPS13C PSPH HAPLN2 PKIG NR1H2 SLF1 ALOX5AP EGR1 PPP4R4 ZCCHC24 KCNN3 FABP5 TUSC2 RPS4Y1 HP AGAP4 POLR3F ANKRD36 CEBPZOS RAPGEF4 ATP1B1 LYVE1 SEH1L ABCA2 RHOU NDRG1 TMEM160 PPBP DGCR6 PLK2 MAFB ZCCHC8 RAB3C SERPIND1 PPP1R14A PLSCR4 HBA1 KCNF1 SUN2 CARNS1 ENPP7 CDH13 FASTKD1 SLC16A9 GPR83 CORO6 SPON1 PPP1R1B EID2B TRIM47 HEATR5A QPCT CORO1C DUSP5 RASSF2 AKAP5 TMBIM1 SEC14L5 IFI27 RNF138 ISLR GALNT7 MSN PARK7 PANK4 ITGB4 ZNF510 RBM34 FNIP1 RNF150 CXCL2 CHAF1B CHRNB1 FGL2 KCNK12 KCNJ9 ZBBX VCAM1 CENATAC MRPS23 PLPPR3 TOB2 LRP1B HDDC3 RASGRF2 YIPF3 NOTCH2 CP RNF182 ARL14EP TJAP1 CCDC92 PFKFB3 CXADR LIFR CACNG3 INTS6L MCTP1 SOWAHA STAC2 HSPA1B MOSPD2 LSM7 RFX4 JAKMIP2 PLGLB1 FAM107A GUF1 NPM3 TTC13 TALDO1 EIF3CL CORO1A AP1M1 LMTK3 CARTPT HPR MAP2K1 OLIG1 RYR1 ACOT7 ZNF615 FZD7 ST6GALNAC3 SST PAK5 GLDN AMER2 NUCB1 CAB39 TMEM121B ACOT2 GLG1 TMEM263 MEGF10 GNG13 ITGAV HSPA13 EPC2 MYH13 IARS1 BAG3 ABCE1 CCN1 BBX SIDT2 NOL4 TMIGD2 ACOT4 ERMN DLGAP3 AZIN1 SLC26A2 PLP1 FGF13 KIFBP HSPB1 BLOC1S6 NEK7 SLC1A6 TMEM98 NCAM1 CD200 MX1 CNTN2 GJB6 ARL2 CAMKV KCTD16 STAT1 CAMK2G INSIG2 TRIT1 HS6ST2 RGS4 ENPP2 ADRA2A NUS1 FAM222A BAIAP3 IGFBP6 ZNF804A NCR3LG1 OPHN1 ZDBF2 NDUFA8 ACYP2 NCF1 TCFL5 HIBCH RAB31 HIF1A

Column: 41598_2019_42485_MOESM3_ESM.xlsx-Table_S5_xlsx-Unnamed_19
Caption: (http://www.informatics.jax.org/downloads/reports/index.html). More detailed information on these homologous genes can be found in Supplementary Dataset **3**  Dataset 2
Genes (558): PDHB SEC24B HYOU1 CTBP2 PSMA6 NDUFA5 PRMT1 UBXN4 PDE6H LGALS3 CDKN1B RPL30 WAPL NXN RAB6A RASGRP1 BLCAP VOPP1 ATP5F1A FAM161A PKM SNX10 PRL ATP5F1B LPCAT1 RPS13 ATP1B2 SELENOP SERPINI1 SPP1 TFPI2 UBE2E3 MYL6 GET1 NEFH ANXA6 GNA13 COX7B DNAJB9 RPL39 RPS6 YWHAE CEP164 BHLHE41 TUBB4B GOLGA8H CMBL SELENOW PRR11 MAP1B GPR37 NPTN TOX3 NBEA HSPA8 A2M AGL KHDC4 HINT1 CCDC152 EFR3A RBP3 AQP4 TIMP1 SNRPG TF SLC6A1 COX6C RPS8 DENND2B MT1HL1 TOP2B SNURF TUBA1C AKR1C3 RHOT1 RPL11 SPTBN5 UQCRFS1 HMGN1 HSPD1 VPS37C ATP6V0B RPSA RPL21 LZTS3 PPP1CC ENPP5 TSC22D1 BBS10 GPM6B NDUFAB1 ITGAV MT-ND2 MAP1LC3B GAPDH MDH1 SELENOS LDHA PRNP EMC2 GUCA1C ELOVL4 IMPG2 SPARCL1 HSP90AB1 SLC39A6 CCNI SF3B1 ZDHHC5 TULP1 ATP6V1B2 UBE2S HSPB1 TMEM97 RPL14 LGALSL CLUL1 CRYM TSPAN13 EIF3L ZMYND19 REEP6 ODC1 PRKAR1A UNC13B HSPB8 RPLP2 JTB GLB1L2 RPL8 R3HCC1 RNF150 CFL1 TMX2 RPL36AL RHPN2 PODXL KMT2E UBL5 FAM169A TBCA RPS17 SHROOM2 TAF7 RPL13 PTPRO XPOT IFITM3 ACADM HSPA6 NFIL3 PROM1 ENO1 TMEM14B RDH12 SCRN1 ITM2B TRH DDX5 PTP4A3 KHDRBS1 TSPYL4 NDUFS5 HSP90AA1 RPL27 OSBPL9 CLK1 SEC62 RPL6 RPN2 YWHAB UBA52 SLTM DDX1 CS AP3S1 CYB5R2 PDE6A SERINC1 GDI1 DDIT4 DDX39B NR2E3 DCAF6 ABCA4 TUBA1B GLUL SLC25A6 RS1 ZNF385A ABCA7 PIP4P2 YBX1 VEGFA SULF1 ENO2 ATP5F1C GHITM RCVRN GEM GPR160 DDX3Y ATF4 PDE6G SAT1 RPL29 ELSPBP1 ATP6AP1 HTRA1 VAT1L OAZ1 RPL3 PPP2CB CD63 MRPL54 PEBP1 PCBP4 CRYAA KTN1 SLC4A7 HLA-B MXI1 GNAS CA2 INSIG1 SEMA4B SIK1 PSD3 MYH10 PDC PRIMA1 WLS APEX1 POLR2G HNRNPA1L2 IGSF11 PRXL2A MPP4 CKB TTC32 RPS25 LIN7C NDUFA1 EIF4A2 TRIM44 NME1 GPI SLC12A5 USP1 SOD1 MT1X UQCRQ SLAIN1 PSAP GADD45B LAPTM4A NEDD8 NAP1L3 RPL12 MAFF IMPG1 PLA2G4C LYPLA1 TMEM230 NDUFS3 GOT1 PTPRZ1 CPE PET100 ARRDC3 DAPL1 UBA2 NIF3L1 UBL3 SRSF3 SECISBP2L NPVF RPS4Y1 TRMT5 NOMO2 PVALB RPS3 CEBPD DPM1 NAXD TBCB MIF AMIGO2 RPL26 FAM174A ATP1B1 USP11 GNB1 PRPH TMA7 SKP1 SELENOK PCNA UBC FRZB CNN3 RPS27A INA HBB CIAO2A RPGRIP1 PHB2 SAG DNAJA1 EIF3CL PABPC3 MT-ND3 MYL5 ATP1A3 TOB1 PPEF2 EMC4 SLC2A3 RTBDN ERH RPL31 TDRD7 MRFAP1 DNM1 SLC2A1 HSPH1 PTPN13 SPINK4 LAMP1 ATP5PF ARL3 SRP9 ACTN4 PRPH2 RAX2 SV2B EEF2 MKNK2 TOMM6 NEK7 GUCA1B COX7A2 TMEM263 DEK TSPAN7 KLHDC2 RPS21 UNC119 CDHR1 WIF1 NAE1 SYT1 BNIP3 ANKS1A ADM ZIC1 CNGA1 KDR SDR39U1 VDAC2 HNRNPU PRDX1 MTFR1 RPS5 CACNA2D4 SEC61G ASNSD1 GTF2H3 CACNB2 PSMC2 UBAP1L HSPA1A RRM2B EID1 PCP4 PFDN5 SERPINA3 MT-CO3 RPL32 ROGDI B2M CD47 WDR82 SRSF5 YWHAQ FOS ZCRB1 NDUFB4 BEX1 NEUROD1 HCN1 RPL27A RPS29 DYNLL1 VAX2 ENOPH1 PGAM1 TFRC DSTN ZNF721 EDIL3 PNRC1 PFKM IFIT3 EPB41L2 NELL2 FAM162A GABARAPL2 SNAP25 CCDC172 GUCA1A KCNV2 RAD21 TPD52 KCNB1 RPS4X GNAT1 ANKRD37 PKDCC TMSB10 DHX15 CDH2 NSA2 CDIPT VSNL1 BAG3 RPL37A BHLHE40 GPX3 NRN1 SEC31B SLC38A2 RPS7 C2CD2 HBA1 AIPL1 CAMK1D HILPDA MT1E TMBIM6 RWDD3 TADA2B PPP1CB CAPS2 SPARC PRCD DDB1 HPRT1 HMGN3 CIRBP RPL36A PAX6 TCEAL4 RAB9A PPT1 FABP5 UQCRC1 ALDOA EPRS1 RTN4 ABCC5 LAPTM4B PSMC6 BASP1 OAT SLC25A5 MOK TPT1 EIF1B RPS23 PTGDS MT2A BZW2 DNAJB1 RPL24 PDCD10 PARK7 MT-CO2 NRL FIS1 ZC3H13 COXFA4 NCKAP1 RD3 DEFB119 LNP1 RPL23A TRMT112 MAGED1 TMEM138 MAK GRM6 SMIM24 PIK3R1 FTL MICU2 HNRNPH1 CLSTN1 RHO FAU SRP14 CP CCDC92 HSPA5 HSPA1B RPS18 CREG1 BSCL2 COX6A1 ROM1 MCUR1 RPS26 PGK1 PCP2 BNIP3L PHYHIPL SDCBP RSRP1 DYNLT3 SERF1A NDUFA13 OXA1L H4C3 RPL23 PIWIL1 SPCS1 GNB3 PPA1 ESRRG CYSTM1 MOAP1 RPL41 POP5 BZW1 RNF11 TUBB3 SLC20A1 CYCS SLC17A7 PTMA ATP5MG CEBPB RPS12 PLS1 SLC25A3 NRIP1 LENG8 CHD7 ANXA2 NDUFC1 ZNG1F AKAP12 PHF10 CCNG2 FSTL5 RCAN2 HMGN2

Column: 41598_2019_42485_MOESM3_ESM.xlsx-Table_S5_xlsx-Unnamed_20
Caption: (http://www.informatics.jax.org/downloads/reports/index.html). More detailed information on these homologous genes can be found in Supplementary Dataset **3**  Dataset 2
Genes (949): EPCAM MARS2 HPRT1 UTP14C NAP1L2 CDK5RAP2 GNG11 FAM193B TNIP1 GGH BTF3L4 IL1R1 FANCG AGT HLA-DQB1 HCK LURAP1L PRR16 VMP1 RTN1 ZFP2 CCNB1 AHSP HES1 CRIP1 TXNL1 B4GALT4 CCDC152 SORL1 STMN1 SPP1 AGO3 WHR1 TIPE2 TVP23A GATA4 MSS51 HLA-DRB3 MMEL1 H2AC7 BAMBI CDC45 MB21D2 STK4 COG3 ABTB3 RESF1 PJVK ZNF189 CCDC191 WDR86 PTPDC1 PCDH9 ACP6 ZNF223 LIN28A FAM229B RPL22L1 ASL MEX3B MT-ND2 PALM2AKAP2 RGPD2 RNF150 HSPBAP1 GTF2A2 RFX3 CEP76 GNA14 LEAP2 TEX26 COMMD1 CETN3 DNAJC7 MMP8 NMNAT3 ZNF57 MRPL30 ZNF418 NFIB DBI UPP1 FEM1C MRFAP1L1 SLITRK5 HOXA6 CCNL1 FAT4 PPP2R2D HSP90AB1 ALDH7A1 GGTA1 ST3GAL5 PLPP6 NEMP2 RGS18 SPIN4 OLFM4 TSPAN6 HP PRKG1 TBC1D24 ASF1A ACVR1 PANK4 TMEM200B ARL4C SEC22A RASGRP1 ISG15 CCDC93 PCIF1 TEC RABAC1 ZNF165 ZNF599 WIF1 CLU CTHRC1 PDZK1IP1 ALS2 INAFM2 PTGER2 FUCA1 ZNF594 ATP5PB ADM5 PRAP1 L3MBTL4 MROH7 TET1 ORM1 EEF1AKMT1 SPARC COG2 SUMO4 PLGRKT MAGEE1 RGL4 SMIM17 PDCD5 MED21 MYOM2 TMED6 SCYL2 BMPR1B NEFH EIF3G CPEB3 GZMH MALRD1 IRF1 SMOC2 SLC7A9 ZNF880 ELANE C1QTNF4 UMAD1 IER5 BAALC TPBG HTR1F DENND4B SLC10A3 KBTBD7 RBM14-RBM4 LY86 WBP2NL TIGD1 RBFA ZNF8 FCER1A CLINT1 CDH7 IL1B SLIRP LRCH2 ARRDC3 GUCY1B1 VILL ZCCHC18 FREM3 PCMTD2 GCC1 TXNRD3 KLF6 PUDP DTL PTGS1 EMC2 PGBD3 MAP4K3 ZNF485 POU4F1 CCDC158 ZFP36 DEFB132 TOPORS CD69 SRD5A3 LRRC75A TAMALIN UQCRQ WIPI1 TOGARAM2 LOC389831 MLC1 IFT70A RRP15 CENPH UNC5A FAM47E SV2C CMTM2 MTCP1 MTX2 UBLCP1 HBA1 CLIC2 CETN2 MLLT3 LRIF1 CCZ1B CEACAM8 SANBR PCK2 COX5B TOM1 PBK HSPA1A PYDC1 VIRMA ANXA2 ZNF850 FBXO43 ECHDC3 NDUFA1 APOBEC3B EZR FPGT PSMC3 ZNF738 LUC7L2 HLA-DQB2 NOLC1 PROK2 GPR146 AGAP9 PRODH2 TMEM128 RNASEL NFIL3 ZNF334 PLOD2 TARBP1 ADGRG6 ZNF273 GAA TMEM87B TRIM35 PNMA8A UBE2E2 VWDE KIFAP3 FAM133A OR2W3 ZBED6 UNC13B PPP2R2B ZNF578 GLRX5 FKBP1B KCNJ8 ANKRD50 LEO1 RGPD5 SLC19A2 CMTM8 CYSLTR1 CFHR1 PCDHGA4 ZDHHC11 KLF8 KRT222 PLAG1 KLF5 FAM24B S100A10 CD36 LTF PKN3 KCNK17 GFI1B GPR171 WDR46 PIP5KL1 ZNF367 CHRNA7 ABI3BP ZFYVE21 TST MLF1 S100A9 RAB24 KCNN4 ZC3H7A SLC38A11 CHI3L2 QPCT GZMA SFXN3 TBK1 S1PR4 F2RL1 IFT57 ZNF182 ALYREF CSTA CC2D2B RNASE4 SS18 CA2 TMEM98 LYPD6B IER2 TRIM16 EMP1 LY6E IER3 TRIM13 RBM20 BIK NCAPG CEL MCEE PINLYP RYK STAT4 MYADM PIR HPGD PEX12 EPC2 H2BC21 FAM47A TPGS1 TPM4 EMCN ACTR3B CYTH3 DEFA3 PRKACA CYCS TBXA2R HSF5 KNG1 ANPEP TCN1 MICU3 UMODL1 HOXA5 VAT1L SEZ6 MND1 PLGLB2 FAM217B FAM24A TBX3 RFC4 CNPY2 CAMP ARL17A HELQ TMEM132E TMEM200A CHST3 SPIRE2 MAL BTG1 TRIM6 GMPR RNF125 MMP15 ZNF225 SLFN13 MYB ARPC1A PCDH17 CORO1A TYROBP SERPINI1 FRG1 HEATR9 GRAMD1C C5AR1 AMIGO1 KHDC1 OR7D2 FREM1 VAV1 SLC35E2B DNAI3 IMP4 SLC25A44 ABHD15 DLGAP5 KIF18B PIK3CB LRRTM2 ZNF236 MUSTN1 LSP1 TMEM258 HOXB2 TRIM73 PCOLCE2 TP53I3 GAR1 RPA4 RBM27 SERINC5 NANOG C1QTNF12 CFAP263 SUSD3 SCML1 ABHD10 ZNF217 CDKN2AIP TAFA2 KIF4A CKB KLRF1 PHF13 SLC1A6 CD37 H2AC18 EID2B PHLDB2 AGBL2 SPACA3 OMG ACSM3 LY96 IL7R CPLX1 SDC3 NINJ2 GTF2I BAG3 IGSF5 CD151 CYP2B6 CXCL8 ITIH4 ANKRD16 DNAJB2 TXNIP NMU PGAP4 VPS26A SCG5 NAT1 TGFB1I1 HBB UTY ZNF185 TESPA1 CSF2RB ENOX1 JKAMP ID2 RMI1 PTPRD DDX3Y OLFML2A CLUH RASEF BRAT1 IFI44L CYYR1 NCF4 EID3 MT-ND6 MNDA PEAR1 SGIP1 GSTM5 CCN2 CCDC102A LPP MESP1 CLDN12 BLZF1 ADAMTS1 SPATA31F1 PTAR1 CEP57L1 ZNF316 CAVIN2 ZNF253 ZNF836 HOXC6 HCFC2 RNASE3 MACF1 ZDHHC13 RAB33A SDCCAG8 SIDT1 ZNF222 NKIRAS1 LGALS1 RGPD1 CMIP TLR5 MSI2 OST4 RPS6KA3 BCO2 NKX2-3 JUNB GCSAML SETBP1 RGS2 ALPK1 MAMDC2 PTX3 AMOTL2 NT5C1B DNTTIP2 ICAM4 TOB1 ZNF610 KHDRBS3 ZNF426 GPRASP1 DEFB105A LOX HBM GAPDH SLC40A1 CHRM3 STXBP5 MRPL53 NCF1 GCA S100A8 ZNF804A PLEKHH2 FOS NAA25 THAP10 ST8SIA1 PRTG SREK1 ZNF652 KLHL26 PTGS2 DPY19L2 ARL5A EIF1AY CYP4V2 MTFP1 SLC36A4 LCN2 NEU1 RYR3 KCNK5 KLHL21 FAM13B RPS26 GBP1 DEPDC7 IMPA1 TRA2A CCDC121 NDUFA13 TRAPPC6B DYNLT2B VANGL2 HLA-DRA FCRL1 MCTP2 RUNDC1 ETFDH IGHMBP2 RTP4 MKNK1 AGO2 ST6GAL2 PGBD4 GPATCH11 NFE2 FOXC1 KIF21A LEMD3 PPP1R3D GIN1 FBXO8 MBTD1 MCEMP1 ID1 UNC80 ACCS ZNF260 GATA3 CEP72 XRCC1 TRHDE ARNT2 DUSP6 CSRP2 NR3C2 FLT3 NUBPL MAP7 CHMP4C LPXN DISC1 H2AC6 GAD2 FADD ZNF713 TNFSF4 CLTRN TXNL4A DUSP2 FOXM1 MRC1 USP9Y KCTD12 ABCA13 AFF3 AHR STIL DNAJB12 GCC2 ERP27 TRIM2 CA1 ZNF383 BBS12 TRPM8 ZG16B DACT1 CAPG ENTPD1 NBPF1 CFAP100 SHE PPP1R16B ATP8B4 PKIA DPEP3 CYTH1 ADRB2 CADPS2 COLQ TRIOBP BICD1 AREG ZNF420 ZXDA ZNF585A OSTM1 CDCA7 CRHBP PLAC8 HSPB1 CBL TUBB6 JUN PDE4B KBTBD6 ZNF483 ZNF256 PLEKHM2 IGIP TMEM140 GIPC2 FADS2 NAP1L3 CHEK2 GCSAM ZFP57 IFIT1 RAD51AP1 ZBTB46 ZNF792 LGALS3BP SALL3 ABCC1 FAM124B SPCS2 CRISP3 PEX6 LTO1 RAP2B RPS24 EXOC8 DEFA4 FUT1 ALS2CL RSPH10B2 SGK1 FIGN ZNF322 LMNB2 ZBED8 WDR38 ZNRF3 VIP NFKBIA SCAF4 TRH YRDC DNAH5 ST8SIA4 H2AC11 MLKL PDILT KL NCF2 DNAJA1 NCOA7 EFNA1 KDM5D LMBRD1 SERPINA1 IRF2BPL GARRE1 GNA15 NSD1 PATE2 SLC25A4 SGMS1 ZNF107 SELENOM HSPA1B OAS1 WBP1L KMO MASTL TTC39B NPR2 EHHADH ANKRD46 PHETA2 CD200 MMP9 G0S2 ZNF232 STON2 ZNF813 RILPL2 NEURL1B ROBO1 GOLGA8A ASPA CENPC IFRD1 MINPP1 S100A12 PIBF1 DYSF CLCN6 DDIT4 UTP14A SPATA7 HSD17B6 ATP2B1 KANSL1 VAMP7 CCDC42 CH25H RSRP1 STAT1 PATE1 HEXIM1 ZNF827 G6PD SPC25 YBEY NBPF11 GJA1 CASD1 SART1 RBM43 ADA PBX2 TRAPPC10 RAB31 IFI6 P2RX5 ADAM30 PRKX SYAP1 SIMC1 TUFT1 SLC16A3 ACVR1C NUSAP1 NR3C1 CISH H3C10 HBD HPGDS PFN2 SLC20A1 NUFIP2 ZNF34 NUDT11 GPC5 ARL11 GLA ACTL9 C10orf143 THSD7A ZSCAN31 RANBP17 ADA2 DCAF8 EGR1 DLK1 ATP1B4 EVI2B RALBP1 IFT88 H2AC19 IL7 SRSF3 GPR183 ZNF468 ASAP2 TEKT2 ARMCX3 NKAIN2 THOP1 POP4 CCDC22 TNFAIP3 CYP4F3 SLC2A10 SEC61G HECW2 TRMT13 CLK1 GPX2 ANKRD36B COL22A1 ABCB10 MYC RAP1GAP2 COPRS PPP2R1B BCL6B NPW RAB29 SPAG1 OSTF1 RUNDC3B PLA2G4C GPR137B PI4KA ADAT2 E2F1 NME8 NDUFB1 AUTS2 LZTS3 TSEN2 DNAH12 PLTP LRRK2 VPS37A SDF4 TMEM181 TLR3 RPAP2 SMG8 MNS1 BACH2 ZNF112 RPS10 DAND5 H1-2 CAPNS1 ADRA2A ATOX1 AMN1 SLC37A4 SLC27A2 TDRD5 RBM18 ELMO1 POR PUS7L RPS4Y1 PDZRN4 TIPARP SLC38A9 IDH1 MECOM SLA PIM1 MRPL50 FGFR1OP2 PDZD2 VEGFC ALDH1A1 DNM3 NDUFB7 SAFB2 FMNL2 ANXA3 BPI VSIG1 SLC16A9 CTSG SCN9A XIRP2 TARP ZNF680 TCEAL2 NIT1 DBN1 SHISA2 RLIM SELP PLCB4 GOT1 SYNC RWDD2B RASD1 GBGT1 RGS1 DERA TMSB15A MPPED2 HNRNPH2 NAP1L5 MORF4L2 PGR TDRD12 APOBEC3F HLA-DQA1 STEAP2 TNFSF10

Column: 41598_2019_42485_MOESM2_ESM.xlsx-Sheet1-Unnamed_3
Caption: GEO**2**  Dataset 1
Genes (1319): KIFAP3 ZNF775 HIGD1B PDE3A CUL2 C14orf132 MACROD2 CLTC MIS18BP1 RCAN1 RHOA DTHD1 NINJ2 PRSS1 SHISA3 NGLY1 SMOX CDIP1 IMPDH1 DDHD2 REEP1 ROBO1 CERS1 TMT1A SMIM17 HVCN1 MT-ND5 ZNF277 TMEM94 VWA3B DDI2 PHLDA1 WDR41 RASL12 RAB3C SHISAL2A NAP1L1 NEGR1 EMILIN2 CSE1L LDHD TFCP2L1 RFTN1 STAU1 NPIPB3 PLIN5 WNT4 PAGE2B NTN1 TECR FXYD3 CHRM3 KIF6 TEP1 PCSK4 AMPH FGF13 COPG2 TMEM125 SNX14 GPR37 NXPH2 FUCA2 EGR2 SIKE1 COPS4 AIG1 VPS45 LRATD2 HLA-F SWAP70 RABEP1 SPRING1 IQCJ-SCHIP1 HMCN1 HNRNPA1 NRM LOC107984876 CDYL2 DRC3 SESN1 NBEAL2 VDAC2 ICAM3 TJP2 LTBP3 SLC17A4 FGF12 LRPPRC PRDM11 PLPPR1 SCN2A SUB1 PLEKHB2 XKR4 GREM1 TPMT AACS PHACTR2 TRIM6 EEF1G CARS1 GPR101 CEL YARS1 TNS2 LANCL1 KPNA1 SHISA4 CBLN2 RETREG1 UNC5A MPST EVPL GXYLT2 PIK3CD UBE2E3 MOB3A RCN2 SLC15A2 GPR146 GTPBP4 ANKDD1A APBB2 CPA2 NAGS FRMD4B CCT4 RPH3A PRDM16 TMEM52 ZFYVE21 SLC30A9 ATP1A1 STX3 HCK CLIC2 MAN1A2 CDC42EP4 PLA2G10 REPS2 HSD11B1 SPP1 THRSP PLD1 TOMM20 RNF152 SOX15 SLC6A9 SLC30A5 ASB4 GRSF1 ELF2 OR2C3 HMGB1 EXOC6 PLPPR5 LRRC17 NKX2-2 LEPR PTGFR PIGX NME4 ERBB3 CLSTN2 ATP6V1C1 RYR3 PLCD3 ATG3 SUSD1 DHX58 FRZB RAB3B COMP CPLX3 SLC24A4 GALNT6 PCED1A ECEL1 CFAP74 GRIN2B PRKRA EFS NDN PLEKHF1 PON3 POLE3 MYOM3 RPL7L1 CNTNAP4 FYB2 CXADR SVOP ANPEP IRAG1 RNF41 STK32A ENC1 AGFG1 CCZ1 CASP3 SLC35B4 MLXIPL PLEKHB1 KCNV1 SLC7A8 KHDRBS1 STXBP6 AZGP1 STOX2 CORO6 ALPL PHYHD1 TMEM144 CHUK GSTO2 TMEM54 BCL2L14 ASTN2 SH3BP2 MAG CBX3 HLA-DRA WWC2 AP3S1 STRN4 PHKA1 FLT1 TMEM167A TBC1D32 CACNA2D1 SIX3 CCT6A HLA-A STMP1 RGS9 C2orf15 MOSPD2 ABHD11 DUSP9 HMCN2 PAPPA2 COX6B2 CLN3 AXIN2 PARP3 APCDD1L MGAT5 RNF11 ARFGEF1 TRIM25 VMP1 ATG4A SERPINA5 MCU PHKG1 GRIK2 SLC6A5 PDK3 NTSR2 RAB6B CACNA1A LIPA HTR5A FNDC3A ELN A2ML1 SGK1 DOK6 F2 POF1B NABP1 SLC2A3 PLP1 SMCO4 DMXL2 NUP188 CNR1 LRRC59 MAPK3 MAPK8 PSMA2 GSDMD LCN6 PFN2 PGAP1 VTI1B JAK3 TPM4 CLOCK OXCT1 HIF3A CCDC24 NR3C1 RCN1 KCMF1 MRPL30 ALDH1A2 SLCO4A1 SDS RBFOX2 SERBP1 MICU1 ABHD15 MFSD1 CALN1 TICAM1 FAM20B SLC17A7 SLC12A4 ARPC5 IBSP FNDC9 HNRNPK TIE1 TIMM17A HNF4G HTATIP2 LCN10 PPIP5K1 POU2AF3 TRIM59 TMEM70 PACC1 NTAQ1 GALNT11 TMEFF1 NECAB1 PGK1 MEOX2 PCDHB4 PHLDB1 ATP5PO RNASE1 SH3GL3 DTL SH3D19 REEP5 MT-ATP6 TMCC3 CLPS IRX5 HEXD ERLEC1 CAMK4 CEMIP COL24A1 HTR1B LFNG TTL DYNC1LI1 DNAJC10 HDGFL3 RCAN2 LZTS1 TTC21A MTMR9 MKNK2 TMEM176A STMN1 RRM1 POU3F1 ODAD4 RTF1 AGT DBX2 GOLGA8A PRELP BTF3L4 GRM2 GAREM2 PPP1R13B UAP1 TRMT1 DUSP22 GABRG2 ELMO1 FGF14 DNALI1 CCT8 LDAF1 ZCCHC17 GLI1 SNCA HPF1 OTOF TOM1L1 CCNE1 VCPKMT IARS2 GMEB2 RAP1A RASGRP3 MRPL45 FGR TBX6 CXCL8 CTRB2 ZMYND8 MYL3 ELAPOR2 SYT1 HBS1L EZHIP KCNN3 RNF207 TOX2 ZC4H2 FAM162B SGCG TLE6 CIMAP3 BEND6 UNC13B CDKN2C KANK2 GABRA6 CASP12 LARP1B ERMN CDH20 REG3A IRX3 DENND1C UCHL3 DENR SNTA1 BTNL3 ASIC4 AP1S2 AANAT VIPR2 HSPB8 GFAP CMAS FGF17 LDHA JKAMP DOCK8 MAL2 ASXL2 TMEM44 CREG1 DRD2 ZNF319 TPSD1 UBFD1 EXTL2 EFNB3 DMRTA1 FHL1 ENTPD2 ATP6AP2 PHF21B DUOX2 PHLPP1 PIP4K2A CHST1 DSG2 MT3 CLNS1A CNDP1 TIPRL ZSCAN31 MAP6D1 RUFY1 MT-ATP8 LMBR1 BNIP3L LUM PDGFD FBXW10B MT-ND4 TM9SF2 UBE2G1 CSPG5 ATRN KCTD15 PGD STIM2 HSPA5 SERPINI2 STRN DCN LRRC8A RMP64 NAA50 EEF1A1 TXN SERPINA3 ATAD1 MYL12B SACM1L AQP1 ING5 PTPN18 KLHDC10 DQX1 FAXC EEIG2 IARS1 BCAT1 LRATD1 SLC15A5 PLEKHA7 TCTN2 ANKRD50 NNAT ATP2C1 MAGED2 SCFD1 SLC26A11 TMOD3 SLC29A2 PLA2G4D KANK3 GAS2L1 HAP1 TMEFF2 GDI2 SYT4 CCDC160 RGL3 OTOS SLC35G1 ZNF530 BLMH CLDN11 NKX6-3 CASD1 CDA RASAL1 PDIA3 PLPPR3 HSPB6 TMC4 IFNA1 LSMEM2 GASK1B KLF15 EIF2A ACACB IFT52 CABLES1 ZNF25 GRK5 NUDT11 CCDC69 SEC24D IRX1 TMTC4 CYP11B1 MYOM1 FH MEF2C MOG CDH13 MAPK6 GPR78 FOXN4 EDIL3 OXSR1 UBE2A KCNK2 HHIP TAFA2 WNT9B LYN GAP43 CSTB ELOVL4 AHSG SEMA3G ANKS1B GPX8 TBC1D19 RIDA CBLN1 PXK TFR2 TUB LLGL2 PAN3 CKAP4 STAT1 NFE2L3 STRIP2 RXRB SRP72 UNC5C AREL1 VCAN CRB2 MT-CO2 PROZ KLHL13 CDC42 TFPI2 VDAC3 EIF4E3 RTN4 LYPLA1 DOCK10 C9orf72 CNRIP1 DDX1 NREP MRPL38 PTDSS1 GPN1 KIT TSHB EEF2 SLC44A1 ACTR10 SLC7A2 ECM1 KPNA4 BBOX1 TOGARAM2 DDIT4L EPRS1 TNFRSF11A KCNJ16 DOCK3 PDCD6IP SLC22A15 CPLX4 TBX5 FOXN3 TOB2 TXNDC5 PTPRO LPIN3 RFXANK RANBP17 POU3F2 GLRA1 FAM168A CLDN3 ENPP6 CBFA2T3 RALGAPB SPATA7 UQCRC2 SLC25A14 NTS CHMP2B EIF4G2 CACNG8 ATP10A WSB2 GYG2 NGB DYNC1I2 CCT2 PGRMC1 GULP1 RAVER1 NUPR1 IFNE SCHIP1 CARD9 JAZF1 SLC39A11 HHATL KIF19 MACROD1 PTP4A1 XRCC5 RLBP1 MET ATP5F1A NALCN MEF2A MICAL3 GDE1 STAU2 CITED4 TNN CAB39 TMC3 GDF1 ARFGEF3 PDE1C MLLT11 SLC38A3 PCP4L1 IFT172 IL17RC CD200 NPFFR1 GPR20 OSBPL10 SUMO1 FBXL17 LPGAT1 TFAP4 ANXA2 ATP5PB WDR59 CCDC50 VGLL2 ROBO2 KCNK10 BMP8A TRPC5 WNT6 GOLGA6L7 BLTP3B GCK SMIM10 UGT8 ODAD1 EVI2A RTL1 KLK6 EYA2 ASS1 ICA1 IKBKB RWDD1 UBE2Z STRBP USH1C NT5DC2 RHOBTB2 CYRIB UBA6 HSP90B1 VLDLR DAP3 VILL SYT9 IRX2 TINAGL1 BCAR3 ICOSLG FKBP14 SDC3 CDH1 CYP26B1 PLA2G1B ADAM22 CHCHD3 SMARCD3 VKORC1L1 DNAJC3 PIGR ITFG1 STARD8 MRAS RBIS HEATR9 ZDHHC22 ATCAY CASTOR1 SNX32 RRAS TMEM64 TBL1XR1 VSIR WWC1 GIMAP5 IZUMO4 MAGED1 ZFR2 PTGER1 AAGAB KDR PARP10 SLC8B1 FXYD1 GCA PNOC PALM3 SLIT1 RAPGEF5 GLRX3 LRMDA TMT1B ITPRID1 PLD4 P4HA2 ADCY2 PLCD1 CHP1 SPR CYP4B1 RFX1 FAM3C ITIH2 FEZ1 TBC1D1 TPD52L1 PLIN1 AGGF1 CEP85L RRM2 TRO NDFIP1 ACKR3 RAP1GDS1 COG6 SLIT2 CLDN5 HPSE2 SGF29 YWHAQ ACSM3 TF EID1 HEYL HS3ST5 NWD1 TST PLK4 FNDC1 UBQLN1 RGS17 ATP2B1 PTGR1 KYAT3 LMAN1L PPP1R1B CYP4F11 CASKIN2 SLF1 FAR1 APLNR CEACAM19 YIPF1 PICALM STRAP LPCAT2 NR3C2 KCTD21 SET LARP6 ADAM23 CLDND1 SCO1 ECHDC1 TP53I13 RFX2 FRMD6 HYCC1 CPA1 CPAMD8 C2orf72 AZIN1 VPS29 GSR EMP1 PROCR CCL4 EIF4A2 SFRP5 TMEM126B MAN1A1 ACER3 PRSS8 TNC CAMK2G CYB561D2 PRKX MUC6 GGH TNS3 ACOT2 UNG BTG2 TOP2A PSIP1 HSBP1 NAP1L5 GP2 MC4R ETNK2 FCGRT ALDH18A1 RASD2 GLDN MINDY4 ABCC9 UNC93B1 HTR7 PDGFA ARMC12 AFF3 AGPS PAFAH1B2 RHPN1 MPPED2 VDAC1 NDUFAF5 DCTN2 OPRK1 RAB26 ICAM5 MCTP1 HNRNPA3 CSPG4 SLC52A3 DAO NPNT UHRF1 ITPK1 GHITM CBS TREX1 ADAMTS15 PSMA5 S100A1 NXPH1 RGCC OPRL1 AMOTL2 PIGK EIF2S2 DLD FEN1 USO1 PTBP2 RENBP RAMP1 MIA RBMX SLC25A18 LGI4 DSTN NMNAT3 RAB11A CMC2 TARS1 ASCL1 TTC14 RIPOR3 SORBS3 UBP1 NFKBIZ GUSB ZNF438 LRRC14B NARS1 LRP4 SELENOI VWF C2CD2 KIF3B CDV3 CPB1 LRRC4C ATOH8 KIAA1549L CXXC4 ATP5F1B SLC4A1AP PAPSS1 PALM2AKAP2 MTMR2 BNIPL PSMA1 HAPLN1 GNG4 COPS3 NUP85 KRTAP5-11 FMNL2 C2CD4C SRGAP1 LNP1 TYMS DDX21 PRRG1 RTRAF BCL2L2 APP OCIAD1 RUNDC3B GOLGA3 ALDH2 IFNA8 FRAS1 IL27RA ARHGAP36 MAPK9 FCN2 ADGRD1 NPM2 DNAJC12 CERCAM COA8 RARRES2 SNRNP70 PPP1R13L SLC39A12 PAK1 CACNG3 LRRTM1 ZC3H4 RHBDL3 ATP13A5 LMNTD1 ADSS2 PLXNB1 PLIN4 BTBD3 GART PGM2L1 SMIM14 NT5E KIF17 PSG5 ACSBG1 VAMP7 MITD1 UPF3B FAM181A DPY19L1 PLEKHA5 GORASP1 TENM2 ZDHHC17 DMC1 SACK1G FLRT2 RORC TLCD1 TPM3 BTNL9 CASQ1 WDFY1 SPATA32 IKBKE HPCAL4 RIMS4 TMEM158 CCNB1IP1 TEX101 GGT5 CSNK1A1 CFAP46 GAD2 PSMC6 KAZALD1 LIMS2 THBS2 TMEM132B COL5A3 DHDDS UNC80 DNA2 GARIN1A LYPD6B MSANTD3 DCTN5 SLC4A10 PTPN3 LUZP2 CD46 XRCC6 TTC19 ACBD4 ERAS NDST3 PLXND1 MTREX ZIC5 AGTPBP1 SPARC OSBPL6 FAM177A1 KXD1 NOD2 RNF14 RGS12 TMPRSS3 EIF3M SLC25A3 TOMM70 SEMA3C CACNB4 PTCH2 MT-ND6 S1PR3 CNTFR MFGE8 ZDHHC21 SLC27A5 UBE2Q2 NSF BTBD10 ABHD1 GP6 RUMY4 TCP1 PDE5A SLC9B2 BCAN TBL1X SNTB1 CYB5R2 CATSPERG EXOC1 WDR49 IL17RE TMTC2 CSNK1G3 PRUNE2 SEMA4B GFM1 PEBP4 SLC12A7 ZBTB16 RPS3A PPP1R42 ZDHHC9 MT-CO1 MDH1 ARPC2 SERTM1 SLAIN1 CEMIP2 SOX9 ZNF34 YBX2 RPL3 ENHO PCDH19 SPAST HCAR1 CDK19 ZFP28 SRPK3 APLP2 LRRC3B FER1L5 RELCH SPATA2 CD69 EIF3L GBX2 MT1F CCDC25 MFAP4 NKAIN2 KIF5C CMPK1 RXRA GDPD2 PDZD2 CCNI ANXA1 FAM184A CELA3B RPL4 JAM3 COL6A1 TIMP2 AK5 PPP2R5E TBX2 PSMA4 PRPS1 RPL15 TBC1D12 TUBAL3 YWHAB GPER1 NDUFS4 LDLRAD4 C2CD5 SRARP XRN2 CCL2 ATXN10 NFU1 PPP2CA BICD1 BCAM FGF22 JAML PDCD2 C10orf105 UGT3A2 OLA1 GNA12 PCMT1 AMPD3 CYP2J2 FOLH1 PRKCA REG1A SLC16A10 SCRT2 TMEM91 ARL5A FGFR3 PTPRF ATP6V1A RPS27L LMOD1 LGR5 HEATR3 TBC1D3C CYSLTR2 ADGRV1 VBP1 PPP2R3A DCK SKP1 PRODH BMP7 RAPGEF3 NR2C1 MYRF ADCYAP1R1 RGS20 SOX13 TTC9 TUNAR PNMT ACSBG2 FAM107A TAGAP BZW2 MOCS1 BCAT2 CELA3A PSMD7 ALOX15B CNP ARHGEF4 ATP5F1C SLC7A10 FRMPD2 DGLUCY MDGA1 TMEM165 SEPSECS ACADS HAUS5 OXTR PKIB ITGA9 SCOC DUSP7 TTPA ATP6V1H GALNT1 PAM CIAPIN1 AHI1 NCBP2 TTR CD14 DPP7 ST6GALNAC4 GOLGA7 EPHA6 APOBEC3D CP PPP2R5D GJB1 CTCF OPALIN SDK1 CFAP58 ENPP2 SLC25A12 KIAA0930 SMTN TSLIG3A MT-ND1 SNORC TNFSF13 AP4S1 CRABP2 SPTSSB RASGRF2 RGS7BP TNFRSF25 BZW1 MSL3 LRRC49 NSUN6 MAOB UGGT2 RAB14 MFAP2 ADAMTS3 ITGB4 CEP170 BACE1 UBE2E2 SUPT16H MAB21L2 ALDH4A1 SLC16A14 KCND3 DDX46 POLB SCYL2 PLEKHA6 MT-ND4L KCNH8 S100A7 DHRS9 CPED1 AHR GTF2A1L BAIAP2L2 PGGHG STK26 WNT7A TOP2B CCBE1 NRG1
